Paper: PMC4143936 (part 1 of 2)
Source: Rummagene, which extracts columns of genes from supplementary tables. Genes are given as human symbols even where the study used another organism, and not in the table's order.

Column: ncomms5649-s2.xls-1_Euclidean_Groups_824_probes-Symbol
Caption: Supplementary Data 1Hierarchical Euclidean and MCL cluster data. Worksheet 1 - Hierarchical clustering of genes comprising 824 features differentially regulated upon neonatal infection. Worksheet 2 - Patient specific expression network clusters from BioLayout analysis
Genes (637): CTNNA1, GIMAP5, C12orf57, XPO6, SRSF5, RPL13A, RBM47, KLRF1, MVP, CREB5, CD82, OCIAD2, EEIG1, NFKBIA, RNF19B, ETS1, SF3A3, EIF3E, IL1B, GSTM1, UGCG, UBXN6, SELENBP1, PKM, TNIP1, ITGAX, CDK10, TESC, ADM, FCGR1A, HLA-DRB4, STAT1, HBE1, RPL6, GBP5, SERPING1, OSCAR, RNF10, CD2, UBE2O, CDC34, HBQ1, SLC39A8, LRCH4, FBXO6, PRDX2, MYL4, GRN, TGM2, MATK, SLC1A5, STX11, RPL18A, ADGRG3, HLA-DQA1, PNPLA2, CCR1, YPEL3, ARHGEF18, LAP3, FECH, SPI1, UBAC1, RETREG1, PFKFB3, FERMT3, LILRB3, RPS3, RGL4, PGLYRP1, GYPB, TMEM158, RBL2, SORT1, ANKRD22, HMGXB4, GBA1, NKG7, SEMA4A, RPL35, IL7R, PPBP, AGAP6, TRAF5, IRAK3, RPS15A, BASP1, HLA-DRB1, FAAP100, GNA15, LEPROTL1, FCGBP, IL4R, LAT, KRTCAP2, PSG11, RASGRP1, METAP2, ITM2A, RPS4X, SLAMF6, PPM1G, EEF1B2, GNAI2, TRIB1, HLA-DRB5, RIOK3, RPL10A, EEF2, TNFAIP3, HLX, MTF1, RPS2, OLFM4, DEFA4, FCER1G, EPB42, FLOT1, GPR18, NDUFA12, HLA-DPA1, FBL, TSPAN5, BEX4, RNASE2, SORL1, CPSF4, RHOG, STAT3, EEF1G, CAMLG, SEMA4B, SLC25A37, CD79A, SLC38A1, PNKD, PHOSPHO1, SPOCK2, TNFRSF1A, LTB, HSPA1A, APBB1IP, PCED1B, CD247, ADIPOR1, CCDC92, RPL12, CTSA, RALB, RPUSD4, ZDHHC19, RAB3IL1, ALDOA, IGSF6, NCF1, SUN2, JUNB, MXD4, MMP8, GPR183, MX2, ALPL, MAL, EIF1B, LDHA, CD52, GRINA, LBH, ATG9A, SUMO2, RPL15, G6PD, SIRPA, CYSTM1, SMAP2, EIF3M, NRGN, AHSP, RSL24D1, FFAR2, PRKCH, SHISA5, GYPE, CD55, SLC2A3, HP, GIMAP1, NIBAN1, NCALD, SS18L2, CTSD, MCOLN1, GUK1, CSF3R, SERPINB1, EVL, LIME1, SEC14L1, ITGA2B, ACSL4, MMP9, R3HDM4, IL18RAP, LSM2, TOMM7, TMCC2, TFRC, ARG1, HK1, RPS17, ATM, RPS23, ELANE, MRFAP1L1, UBE2Q2, IMP3, RPL17, RPL23, RPL18, CERK, CCL3L3, IDI1, COMMD6, CDKN2D, PLEK, RPS27, TLR5, RPL26, SBNO2, MIMS2, SIPA1L2, PDE7A, RPLP1, PLEKHA1, RPS14, UBAP1, SHKBP1, CDR2, SH3BGRL3, ATP9A, BPGM, RHAG, AGTRAP, LTF, PPP1CC, CCL4L1, RAD23A, SLC2A11, SLC22A4, RPP21, ANKRD9, ACTN4, ALPK1, PIK3IP1, HNRNPDL, KLRB1, CD27, DYSF, HK3, RENBP, LRRK2, HAGH, GYPC, CD163, UBE2H, MAP3K11, RPL30, LEF1, CCNDBP1, ABTB3, GYG1, GLRX5, GMPR, CLEC4D, FOXO3, MAP1LC3A, BRI3, NBEAL2, BUB3, NOP53, BCL6, URI1, CEACAM6, BNIP3L, IFITM2, FURIN, VAMP8, FPR1, ARID3A, HBM, PGD, GCA, RPS13, RPL9, PUS1, ZDHHC8, RFTN1, ALOX5, RHBDF2, TCN1, SBK1, RPS27A, PKIA, IGF2BP2, SLC66A2, MT2A, PRAM1, CD6, IL18R1, DENND2D, VEGFB, C3AR1, B4GALT5, RBM38, CEACAM1, MICAL1, RPS29, PTGS1, LRP10, DMTN, TNFSF13B, RPL5, CENPB, TSPO, ANXA3, TAPBP, CCR7, HDDC2, BCL2L1, NMT2, CCL5, HERC5, TNFAIP6, DYRK2, KLHL22, ACSL1, ICOS, LTA, PRMT2IP, MPO, SEPTIN9, VNN2, PYGL, PLAAT4, NUCB1, HBZ, RAB24, DENND3, AKR7A2, CD96, FCMR, BAZ1A, CD3D, GP1BB, SAMD3, CNPPD1, MRPS12, RAP1GAP, PIM1, HMBS, POGLUT1, BPI, GIMAP7, TRAT1, H1-0, MGAM, ITPR3, ASAP1, RPL3, SAMSN1, ACER3, PRKCD, CD24, FCGR2A, CA4, MARCHF2, LFNG, FBXO7, SH2D1A, IL1RN, GPSM3, ADAM8, FES, SDCBP, EIF4A2, GZMK, MYO1F, NCF4, IFITM3, PPIL3, UNC93B1, YJU2B, S100A12, KDM2B, ETS2, CD3G, SNU13, ZNF428, MED25, VPS9D1, WASF2, ORM1, LRRN3, RNF24, BLVRB, TIMP1, OAS3, NUP43, CXCR2, GTPBP6, GPR84, DEXI, HLA-DMB, LILRA3, PIP4K2A, WDR26, TRAF3IP3, RALA, ARHGDIA, THEM6, MSRB1, MMP25, ABTB1, CKAP4, MYD88, AZU1, MCUB, LITAF, DNAJC8, PLAGL2, STOM, YOD1, SUMF2, NBN, RPL31, DDX47, NFE2, NLRC4, IL11RA, CD8A, AQP9, RNF213, MARCKS, OAT, TRIM25, GSN, IFIT1, RPS25, NOSIP, RING1, FKBP5, PSTPIP2, PARP1, SLC25A39, SIAH2, GZMA, ELMO2, RPL24, MKNK1, PFKFB2, DUSP1, CLEC1B, CA2, PRTN3, SNRPN, CEBPB, CRISPLD2, HELZ2, PLSCR3, ADSL, NAMPT, PRG2, LRG1, PASK, GRAP, PROK2, FPR2, ASPSCR1, ALDH9A1, DGCR6, PAQR8, C5AR1, BCL3, RUNX3, SLC41A3, WARS1, MTMR3, IFIT3, SNRPD2, MXD1, CYBC1, APMAP, HINT1, LDHB, RNF125, GOLGA8B, FGR, PARP9, RASSF2, MS4A3, TCIRG1, RPS5, TPM1, LUC7L3, CST7, CDA, CREG1, ABLIM1, ID3, FTH1, P2RX1, DNM2, MYH9, RAB31, CEBPD, NELL2, TPP1, STXBP2, PLEKHF1, MFGE8, IL1R2, THBS1, KCNJ2, HLA-DRA, LYN, MBOAT7, DPP7, SIGLEC5, TOX2, STK40, CLIC4, MPP1, TYMP, ADGRE1, NSA2, IFI44L, CD14, TSEN34, KIF1B, WSB1, MRPS6, COX7C, CD7, TNS1, DLK1, AUTS2, STX3, NFIX, ZYX, RPL29, FAR2, RPL13, CLEC2D, BCKDHA, HLA-DMA, ITGAM, NFKBIZ, AP1S2, CD79B, ZMYND11, MCEMP1, CA1, ZNF22, POLE3, PLIN3, OSBP2, RPL4, SAMD9L, SOD2, SRSF6, MBD6, HCK, WBP2, SLC7A5, TCF25, CYBB, FAM117B, CXCL10, RUNDC3A, CEACAM8, MFNG, TMED3, CARD11, ATP6V0C, LILRA5, ITK, CLC, GK, SKAP1, RPL14, ATP6V0E2, IMPDH1, IFI35, SLC4A1, BCL11B, SMOX, LCN2, BSG, ATOSB, GADD45A, RETN, CIB1, FCRLA, RPS11, GABARAPL2, GSTM2, ALAS2, SERPINA1, LPXN, HNRNPA1, PGS1, DHRS9, XK, RPL22, FAM89A, S100P, ST6GALNAC4, TLR8, POLD2, IRF7, ANXA2R, CHPT1, IL17RA, BRD2, ASGR2, ZFP36, PIM3, ALOX5AP, BIN1, TRIM58, NARF, TGFBI, PADI4, UBA1, ELF4, RSAD2, LILRB2

Column: ncomms5649-s2.xls-2_MCL_Clusters_01-12-Symbol
Genes (271): ITGAM, STX3, SPOCK2, ADGRG3, CREB5, PGS1, IL1B, IFITM3, NAMPT, CD3G, PFKFB2, ADGRE1, UGCG, SIGLEC5, SMAP2, LRP10, SHISA5, CD79B, DHRS9, MGAM, IDI1, PLEKHA1, CEACAM8, LFNG, SDCBP, CD96, HERC5, IL4R, STX11, ADM, MBD6, C12orf57, PSTPIP2, PLEK, OSCAR, PYGL, TNFSF13B, FAR2, RSAD2, SEMA4B, APMAP, RETN, MARCKS, XPO6, AZU1, SEMA4A, SLC2A11, NRGN, PFKFB3, CKAP4, MS4A3, LCN2, GIMAP7, FAM89A, MAP1LC3A, FCER1G, TNFRSF1A, RALB, PTGS1, CD82, TYMP, FCRLA, NCF1, SAMD3, WSB1, CYBB, MCEMP1, ALOX5, DYRK2, FLOT1, FCGR2A, CXCR2, TNFAIP6, LDHB, FBXO6, FPR2, ANXA3, TIMP1, FPR1, TLR5, GBP5, MMP25, TNFAIP3, PRMT2IP, BPI, RENBP, CXCL10, RHBDF2, MTMR3, MKNK1, PLIN3, RAB31, TSEN34, S100P, SIPA1L2, ZYX, STK40, IFI35, NBN, STAT1, PDE7A, SHKBP1, CD24, SBK1, ATP9A, GCA, PGLYRP1, ID3, LYN, SH2D1A, IL18R1, MVP, CD55, HELZ2, TCN1, STAT3, ELANE, CYSTM1, CA4, BASP1, STXBP2, SAMSN1, MBOAT7, VNN2, FCGR1A, PARP9, LRRK2, SIRPA, ETS1, RPL15, IL18RAP, ORM1, ALOX5AP, MMP8, SERPINA1, ADAM8, IFI44L, SORT1, MCUB, NUCB1, IFIT3, DENND3, LRG1, HK3, SERPING1, LEPROTL1, PSG11, IRAK3, ALDOA, NOP53, C3AR1, IL1R2, GPR84, SKAP1, GP1BB, FGR, CLIC4, PRKCD, IRF7, CEACAM6, MYD88, NFKBIA, P2RX1, CCR1, CEBPD, RPL22, TRIM25, RGL4, ALPK1, CD79A, HLX, HSPA1A, PROK2, B4GALT5, HLA-DPA1, LDHA, PIM3, BCL3, KCNJ2, TCIRG1, CTSA, IL1RN, ACSL4, ARG1, LILRA5, FERMT3, ITGA2B, SORL1, CD3D, KIF1B, BCL6, FFAR2, LAT, IFIT1, LAP3, RPLP1, C5AR1, MMP9, MXD1, HCK, MX2, NSA2, HP, FKBP5, RNASE2, CEACAM1, ZFP36, ANKRD22, NCF4, TRAF3IP3, ELMO2, GPR183, RNF19B, ACSL1, GYG1, LPXN, MYO1F, ACER3, LILRB3, GSN, NIBAN1, MSRB1, PADI4, G6PD, TLR8, SBNO2, OAS3, AQP9, IL17RA, PGD, RAB24, NLRC4, OLFM4, CEBPB, BAZ1A, RASSF2, NFKBIZ, DEFA4, CYBC1, LITAF, MFNG, GRINA, CDA, NBEAL2, JUNB, GRN, IMP3, ZDHHC19, TSPO, RNF24, CLEC4D, MPO, WARS1, TRIB1, CSF3R, SAMD9L, PRTN3, DUSP1, S100A12, CST7, SERPINB1, GPR18, SOD2, DYSF, RBM47, SLC2A3, SNRPN, ALPL, UNC93B1, GK, IGSF6

Column: ncomms5649-s4.xls-1_Illumina_62_samples-Gene_Symbol; ncomms5649-s4.xls-5_Affy219_15_new_samples-Gene_Symbol; ncomms5649-s4.xls-6_Affy219_15_new_5_Virus_NEC-Gene_Symbol
Caption: Supplementary Data 3Data for ROC based classifier analysis. Data were scaled (mean=0, sd=1) on a per-sample basis prior to training and testing of the classifier in order to eliminate the effect of systematic microarray platform differences in the different sample sets. The spreadsheet comprises 6 worksheets detailing unscaled data used for 1. Classifier Training Set (Illumina HT12 - 27 infected, 35 control), 2. Technical Validation Set (CodeLink - 24 control, 18 infected), 3. New Sample Validation Set (CodeLink- 7 infected, 3 control), 4. New Sample Validation Set (Affymetrix U133 - 2 infected, 3 control), 5. New Sample Validation Set (Affymetrix U219 - 9 infected, 6 control), and 6. New Sample Validation Set (Affymetrix U219 - 9 infected, 6 control, 3 viral, 2 necrotising enterocolitis)
Genes (49): TNFAIP6, DYSF, ALPL, MPO, S100A12, GRAP, HK3, CKAP4, GPR84, PSTPIP2, CD7, SLC2A3, LCN2, RPS29, PGLYRP1, LRRN3, IL1RN, B4GALT5, ITGAM, CD247, CEACAM1, IL1R2, MAL, HLA-DMB, FPR2, ANKRD22, GYG1, BASP1, HP, STXBP2, ITM2A, CSF3R, GRINA, SPI1, CEBPD, FFAR2, FGR, PFKFB3, RNF24, LIME1, PRTN3, IFITM3, CD3D, MMP9, IL18R1, ORM1, FCGR1A, MCEMP1, RETN

Column: ncomms5649-s4.xls-2_CodeLink_42_samples-Gene_Symbol; ncomms5649-s4.xls-3_CodeLink_10_new_samples-Gene_Symbol; ncomms5649-s4.xls-4_AffyU133_5_new_samples-Gene_Symbol; ncomms5649-s4.xls-7_CodeLink_30_suspected-Gene_Symbol
Genes (46): MPO, CEBPD, FGR, CEACAM1, GRINA, ALPL, STXBP2, MAL, GRAP, S100A12, RPS29, CD247, IFITM3, SLC2A3, DYSF, MMP9, GYG1, RETN, ANKRD22, CSF3R, RNF24, CD7, PRTN3, BASP1, IL18R1, PGLYRP1, CKAP4, FPR2, LCN2, IL1R2, HLA-DMB, ITGAM, ITM2A, IL1RN, LRRN3, GPR84, PSTPIP2, MCEMP1, LIME1, TNFAIP6, FFAR2, FCGR1A, SPI1, B4GALT5, HK3, PFKFB3

Column: ncomms5649-s3.xls-IRISv4_specific-Name
Caption: Supplementary Data 2Markers of specific blood cell lineages. Previously identified markers of specific blood cell lineages collected from the Immune response in silico dataset were translated from AffymetrixU133A/B to the Illumina HT-12 platform and are detailed
Genes (1077): ITGA4, STK17A, CDC25B, CHORDC1, TNIP3, GPR15, SRXN1, KDM5A, CTSS, MBD2, ALG5, TNFRSF9, MED23, CAP1, QRSL1, CLEC5A, WAS, ACAP2, ATG7, SNRPA1, NFKB1, RIPOR2, LAT2, TNFAIP8, RNF13, TSEN15, CAMP, TLR8, PTEN, CDC50A, SP110, STK4, LTA, SOS1, SLC26A11, ZC3HAV1, PAPOLA, DCSTAMP, ADAM8, YPEL1, CD5, GLA, DNTTIP2, SNX2, CPVL, CCT2, TNFSF8, NUF2, PPIF, BLNK, TIMP2, RPIA, CD84, PTPN7, SELL, STIP1, NLRP7, HAUS1, KLRB1, FAM53C, RBM39, CD80, SH2D2A, CYSLTR1, NUMB, STX11, GPR18, ATAD2, CLEC7A, CCR5, MAPKAP1, CMTM2, RBL2, TNFSF13B, SNX11, PTPN1, HMGB2, SCAF11, SLC31A2, STT3A, TTYH2, GNB4, MIS18BP1, DDX21, XPO6, MEFV, ARAP1, NIFK, CTSB, HAVCR1, PAK2, CYP1B1, IER5, BLK, FCGR2B, EBI3, KPNB1, RRM2, RUNX2, CBL, MANEA, STK10, SLC2A6, MAP3K8, IFIT2, PXN, SYK, CDK5RAP2, IL23A, JAK3, SF1, NIP7, YWHAB, SNX9, GNS, NT5C3A, H2AX, CLN8, VNN2, CKAP4, SMNDC1, BUD23, EFTUD2, JUN, SASH3, HK3, MAN2A1, DOCK2, KIF2A, CD83, CBLB, TRAT1, MIS18A, NUP214, MOB1A, SLC7A11, HLA-DOB, MRPS10, ADA2, G6PD, GLIPR2, DUSP5, GZMB, NSMAF, SLC25A37, HBEGF, MTFR2, TRIM25, PPHLN1, BATF3, FEN1, STK26, PSMD11, IL9, DHX33, CD44, MCM10, TLE3, ASF1B, IL22, ALG2, IL1RN, PRMT2, VASP, SART3, PITPNA, RAB30, MNDA, AKNA, LIMS1, IL7R, BAZ1A, RACGAP1, PGK1, ZC3H15, CTLA4, CTSL, USP3, H2AZ1, P2RX5, CD3D, INPP5D, EIF5B, EZR, PTX3, ARHGAP9, SKAP2, UHRF1, ARHGAP22, TLR1, IL4R, KRT23, GGNBP2, STXBP2, CD27, FDX1, PTGDR, SLAMF1, CXCL11, GPANK1, CD79B, CDC5L, STAG2, USP18, PASK, NUP62, POLE3, CHST12, RASSF2, TNFRSF4, ZWINT, MS4A7, ABTB1, PTPN4, RBM17, MCOLN2, IL6R, TMC6, PELI1, NFE2, EOMES, HERC5, SRRM2, HDGFL3, LDLRAP1, CXCL10, FPR1, P2RY8, THEMIS2, LCK, EIF2S3, DDX39A, HPSE, RAB37, UBE2D1, LTB, ERO1A, SLC7A5, SLC49A4, CD1B, CCR3, GIMAP7, IRF2, TRADD, DNAJC1, UHMK1, SUN2, CCL17, KRAS, PTPRCAP, TFPI2, EDEM3, CXCL5, SLC31A1, MMP19, TCIRG1, CCL5, ITGAL, PMAIP1, ZBP1, DUSP4, CDKN1A, HNRNPC, KLRG1, TRIM69, KIR3DL2, NAMPT, SCD5, C5AR1, C9orf72, VSIR, GNA15, NCF2, SLC16A3, NECTIN2, TRERF1, IL1A, ASXL1, CDCA5, PICALM, YY1, RALB, BATF, EREG, CD79A, RAC2, M6PR, NAIP, EGLN3, CSTA, OSBPL10, DNAH3, ENTPD1, CDA, CCL22, CYBB, DSE, RPEL1, CD7, PRAM1, TSC22D3, IL15, TYMS, APOBEC3G, CD1C, CD244, CREG1, IQGAP1, SSH1, CD1D, NKG7, MCM6, NFAM1, TRAF3IP3, FKBP11, FGR, MAP3K4, STAT5A, CASP3, RALA, KLRD1, CD19, BLVRA, BTLA, CSF1R, SAMD3, ARPC5, NCKAP1L, TNFAIP6, PPP1R2, TAP1, ELF1, MACROH2A1, CD247, RASSF5, CD52, MYO1F, SLC25A16, AIFM2, CCR1, MMP25, MTHFD2, MGAT2, LRRFIP1, KPNA2, TRMT6, NUP153, MTHFD1L, IL17F, PLEK, PDK1, LYAR, FAS, CD164, PDXK, CCL1, IER3, KLRF1, CD38, UBXN4, CRLF2, TNFRSF18, NINJ1, CCL8, FSCN1, UBE2J1, STAB1, NCR3, BCL6, DUSP6, FBXO5, TREM2, G2E3, NUP58, HCK, FCRL1, CD1A, PDIA4, PIK3R5, CXCR2, CD8A, DOCK8, CD8B, HLA-DRB4, ELL2, GRSF1, IFIH1, PIK3CD, CD6, FLVCR2, FPR2, FLOT2, TRAF1, CSF1, CORO1C, PCNA, TM6SF1, LAG3, IL12B, C21orf91, CYBA, CTSD, KIAA0930, AMPD2, MMP14, TCF3, MCM2, SPRED1, LRRN3, MCM5, MX1, PIM2, PTPN6, SINHCAF, HSP90AA1, NFXL1, RNF34, CAB39, LRRN4, KDM4B, TSEN34, OSBPL11, LZTFL1, GMFB, RASGRP2, CD3E, USP1, LEF1, RAB24, DPEP2, ZNRF1, HSPA13, ITGAM, SLAMF7, GPATCH2L, ZAP70, ARL2, RASGRP1, SIAH2, UCP2, BLOC1S4, LRRC8C, TGOLN2, DUT, NUDT21, FGL2, ADAM19, GIMAP5, CELF2, RIN3, MBOAT7, ITGAX, SP100, IFNG, S1PR5, WNT10A, EGLN1, BANK1, CEP170, ERN1, AIM2, GLIPR1, NMI, TCL1A, PROK2, IRF8, TMC8, TREM1, BANP, NR4A3, ZBED2, UPP1, TBL1XR1, CYLD, AKAP13, IL10RA, LEPROTL1, PRRC2C, DAPP1, EVI2B, KCNK6, PTGS2, MYDGF, KLF6, DDOST, WDFY1, PTPRO, EED, AMPD1, KLRC4, GMIP, LACTB, MEGF9, IFI35, LYN, TNFAIP3, FCER1A, TRIM38, WDR4, ARPC5L, RELT, UGCG, OAS3, TET2, NETO2, SLC15A4, EAF2, KLHL6, ADGRE2, RRAGC, RASGRP3, ZFP36L2, FCAR, HLA-A, OAS1, RIT1, IGSF6, FEZ2, SMC4, POU2AF1, CSF2, TNFAIP2, PRF1, RNASE2, EIF2AK3, TBX21, STK17B, NGLY1, TBL1X, ICOSLG, SLC15A3, VPREB3, IFNAR2, MSRB1, SGK3, ADAP2, CD3G, GGTA1, SNAP23, DCUN1D1, CSF3R, GPR84, CRLF3, SLC27A3, SYNRG, CDV3, ZC3H7A, ACP5, INHBA, MAFB, ITGB7, EXOSC3, TGFBI, CLEC4A, TMED9, CCL13, FCRL3, OAS2, RDX, CUL1, MRTO4, TOR3A, P2RY13, GRAMD1A, TMED7, AP2S1, GRINA, SWAP70, FLI1, GNLY, TNFRSF17, ZFYVE16, ABI1, POGLUT1, TDP1, KCNJ2, RPN1, KIR2DL2, RSAD2, CSK, NLRP12, CFLAR, TARDBP, RHOH, BACH2, BIN2, XCL1, NRP2, NUS1, LFNG, IVNS1ABP, VCAN, GIMAP2, NUSAP1, NUB1, CHST2, GSPT1, MED30, SLC2A3, WNT5A, CORO1A, RFC4, MS4A6A, IFI16, NDE1, ICAM2, HIPK2, SAMSN1, PTGER2, IL3RA, RHOG, SEC24A, CLIC3, RLN3, NRP1, ZNF467, NOTCH4, MMP12, PTPRC, CD274, MBNL1, DIP2A, MELK, MLEC, MFNG, IGF2R, CLIC2, PTTG1, HECA, ARHGAP26, AMPD3, SRSF1, OSM, FCGR3B, SCO2, MSC, KMT2C, RNASE6, FCN1, KYNU, CCNB1, PARVG, ATM, RCBTB2, FASLG, COTL1, KCTD12, STAP1, RELB, SMC2, CYRIB, CLEC2D, SSH2, WTAP, MCL1, GPRC5D, PRDM2, AGO2, DDHD1, FCMR, LPXN, USP10, RUNX3, KBTBD2, CCL24, KBTBD8, CLC, FCRLA, FIGNL1, MTDH, IL1B, PTP4A2, DYNC1H1, LCP1, SDF2L1, MYO1G, DEFA4, RASSF4, ASAP1, ALOX5, PTAFR, NRIP3, MKI67, CYTIP, CAPG, MMP1, ADAM17, GNG10, IL2RB, MAP4K1, SMC1A, CASP8, GM2A, BTN3A2, SPDYE1, IL19, ADCY7, SLA, PFKFB3, MPEG1, GJB2, NAV1, TCF7, ZBTB1, CSNK1G1, AIF1, TLR10, ACAP1, RGS19, QPCT, SLC11A2, LSP1, SERPINB7, HMMR, BUB3, LAMP1, LAPTM5, SSR1, FCRL5, SUPT16H, PILRA, CD300A, CD37, UBN1, SH3BP5, ARL4C, ICAM3, ANP32A, SPATS2, TGFA, PSMB2, SERPINB2, MPPE1, TFEC, CEP128, PRPF40A, LY96, EIF1, NAGPA, RGS1, CXCR6, STAT4, GBP1, TNFRSF1B, IL2RG, SMCR8, PHC2, ANP32E, STK38, TXNRD1, NIBAN3, PLAUR, ADGRG5, STAT1, SRSF2, NPC1, TLR2, CCND2, IRF7, RPA3, PPP1R18, HELLS, NIBAN1, IRAG2, SOAT1, ARHGAP18, TFRC, TPP1, SSR3, HMGB1, C1QBP, CDKN2D, ABHD2, CXCL3, PREX1, KCTD20, ALYREF, TOP2A, VCPKMT, NCK1, CTSW, CD2, CCL19, BCL11A, IL17RA, SLC44A1, CCNB2, BPTF, TRAFD1, JAML, LIF, HSPA6, SAMHD1, IFI44L, SLC36A4, DHX36, EVL, N4BP2L1, LITAF, ABTB2, TIGAR, BCL2A1, NPL, SLC3A2, INIP, UBE2C, GZMA, PLEKHB2, CYTH4, GPR171, GCA, KIR2DS5, GPR183, CX3CR1, COP1, RASAL2, XPO5, RAB9A, GTPBP4, SELPLG, ST8SIA4, PAICS, MAD2L1, NR3C1, CENPH, GRB2, IL24, AP1S2, RARA, DCANP1, ADAM12, RGS18, HMOX1, CD40, TGFB1, MX2, TRPV2, CKS2, SLC16A6, SGO2, NEK6, LILRB1, IDO1, MARCKS, SPIB, CPM, CCL4, RIOK1, S100A12, DENR, CLEC2B, CXCL8, USP15, FPR3, ASPM, TRIM59, CARD11, FBXO6, CD48, TPX2, KIR3DL1, ALOX15, WIPF1, CLEC4E, PI4K2A, ICOS, MYLIP, RAB10, RASGRP4, TMEM138, EMILIN2, NAGK, UNC93B1, PPM1F, WDR1, NAGA, GNG7, REL, CBX3, NDFIP2, ADORA2A, CPNE5, ZNF217, RBMS1, ITK, CTSC, CISH, CST7, CFP, S100A9, TM2D2, RAP2C, IL16, FRAT2, HAUS6, FRAT1, APBB1IP, DNMT1, PI3, ILF2, C1D, IL2RA, PLA2G7, IFI44, DPYD, PRDM1, BHLHE41, SYNCRIP, BRD2, TRAM1, MARCHF7, RIPK2, TAP2, UBE2F, GZMM, FABP5, CKLF, CHST7, GSDME, DNAJB1, IL32, PRG2, BIRC3, NMT1, GBP5, DEDD2, CD58, RASA2, MAFF, SLAMF8, NSD3, CENPK, CCR7, IRF4, ATP6V1C1, EVI2A, TCF19, CAMK1D, SOCS1, FFAR2, BCL11B, CSF2RA, PPBP, NKTR, BHLHE40, TANK, AGPS, ACTR2, CDC42, NIN, DYRK2, UBE2T, GPR65, S1PR4, TIFA, NRBF2, PPP4R3A, CD69, CCDC167, EDEM2, JMJD1C, RNF149, CCNY, NOP58, TBC1D13, LY75, MMP9, HNRNPD, ATP2B1, CASP2, BLOC1S6, CCL20, MAN1A1, CD160, ACER3, IDS, NLRC3, CBR3, USP16, UBE2G1, SEC62, POLR1B, MOB1B, FGD3, HCST, TNF, DEF6, GZMK, ITGB2, PNOC, NIPBL, LST1, PRKCH, CXCL1, IRF5, PLXNC1, SLC11A1, PDCD1LG2, BACH1, SPRED2, IL18RAP, IL13RA1, CNOT6L, CRTAM, CCNA2, BID, FUS, CTBS, USF3, SEC14L1, PIM1, IL36G, IFIT1, ARHGAP15, CXCR4, TNIP1, GMPPB, NSMCE3, PISD, CD1E, SYNE2, DTNB, ST6GALNAC4, PGD, PTPN22, DEPDC1, LCP2, NLRC5, KLF12, PDE4B, CDC42SE1, NCOA3, ZCCHC2, PPT1, CTSZ, FBH1, CD86, FCRL2, RRM1, THRAP3, FMNL1, CXCL9, MBP, CYTH1, MBD4, MCM7, IFIT3, MBD6, DUSP2, LILRA1, HCLS1, SPI1, PA2G4, BMAL2, KIF2C, PLPP5, EIF5A, ATP6V1A, SERBP1, HMG20B, APOBEC3A, KDM5D, GNG2, SLC38A6, HNRNPR, MIF4GD, RGL4, SH2B3, CALHM6, DKC1, GPR132, IL6, CNOT10, NCF4, IRAK2, LILRB2, SERPINB9

Column: ncomms5649-s3.xls-IRISv4_specific-Ensembl
Genes (1244): CENPU, TRAF3IP3, PFKFB3, CDCA2, RACGAP1, SLC38A6, CR1, KATNBL1, IL12B, CDC42, EDEM3, ZFYVE16, MACROH2A1, GIMAP7, EVI2B, SOCS1, HMOX1, RRM1, SIGLEC1, REL, TARDBP, CASP3, IFIH1, MREG, MAPKAP1, RNASET2, SFR1, CYSLTR1, CD40, C5AR1, MLEC, ZCCHC2, RIPK2, TMC8, NKTR, RASSF2, FPR3, CYP1B1, DHX36, ATP8B2, TMEM167A, LRRC8C, CD1A, BANK1, FLOT2, INPP5D, PTPN7, ADORA2A, TRAM2, GPR132, SEPTIN1, WDR1, USP18, ZNRF1, C1orf162, TRAFD1, SMC1A, IFNAR2, CBL, GRAMD1A, JAK1, BCL2L11, GLA, PDE4B, SLC66A3, KIF2C, BTN3A2, SLC16A6, USO1, IGFLR1, EOMES, QRSL1, WTAP, NUP62, PDCD1LG2, PTTG1, NPC1, PRDM15, GNA15, IFI6, PMAIP1, KDM5D, HNRNPC, MCM5, P2RY13, IRF4, MCM6, CD69, SPI1, CD274, AMPD3, DENR, RASA3, CSF2RB, CORO1A, ZFP36L2, IFIT1, SLC16A3, RASAL3, PATL1, ST8SIA4, NCKAP1L, PRMT2, NAV1, NR4A3, MTF1, TBC1D13, GPR65, NCK1, NECAP2, DNTTIP2, CD2, DCUN1D1, IL22, STAT1, SRP72, TIGIT, CWF19L1, TNFRSF4, SPDYE1, IRF7, TLR10, CDK1, RHOG, SEC14L1, CNOT10, RIPOR2, TTYH2, HCST, BLOC1S4, IL7R, CREBRF, MRPS10, ADA2, MCUB, TCTN2, RCBTB2, JMJD1C, NDFIP2, NEK6, C21orf91, PTGER2, TAF4B, LYAR, OSM, DEFA4, DUT, SNX9, ZBED2, ITK, BLOC1S6, NETO2, TYMS, CXCR2, NMI, TAF1D, DSE, ASAP1, TCF7, ARHGAP25, MRTO4, S100A12, N4BP1, LEPROTL1, YRDC, DOCK2, ACAP2, GZMA, VPREB3, CCR1, GSDME, RBL2, DDHD1, M6PR, USP10, MBD2, MYO1F, CCL20, LIF, MAD2L1, NIPBL, HERPUD2, CXCR1, SLAMF8, PDK1, NSMCE3, LIMS1, IQGAP1, CD8B, RASGRP2, QSER1, LFNG, CDC25B, LITAF, SEPTIN6, NSD3, TMPO, ENO1, HAVCR2, SOAT1, CAMK1D, CYBC1, TREM1, MTPAP, EIF5A, FYN, CCL22, FCAR, ARPC5L, PTGS2, COTL1, GZMB, IFIT2, S1PR5, TRIB1, TLR2, UBE2C, PLXNC1, MAFF, NINJ1, MPZL3, RRM2, CD83, PAK2, CLEC10A, CMTM2, DENND4C, PTGDR, AK8, RAB11FIP1, ICOS, IFI16, NLRP12, BCL2A1, RASSF4, TRMT6, TIFA, TCL1A, PCLAF, LRCH4, NT5C3A, IRF2, INHBA, PAPOLA, VNN2, ARHGAP9, CCR7, EREG, EPB41, SPATS2, C3orf38, DTX3L, SSR1, RAP2C, TENT2, TNFSF13B, SEC24A, UBE2D1, TMEM154, CCR3, SUPT16H, MANEA, SNX2, UBE2J1, IKZF1, TSC22D3, CKS2, TBC1D10C, GPR183, SARNP, ZBP1, CD3E, FXYD5, SLC11A2, IL1RN, HNRNPR, LILRB2, GAS2L3, ARRB2, LAMP1, NAGA, MOB1B, NABP1, MCM2, CARD11, CYBA, PTBP3, SGPP2, CENPH, FBXO6, MEI1, CTSW, KDM5A, CSF2RA, PSMB2, SWAP70, IFNG, AIM2, RHBDD1, IDS, CD8A, SUB1, NUF2, TRAM1, PCNA, KLRB1, IL32, SEL1L3, RGL4, TXNRD1, TMC6, SP4, GMIP, MBD4, ITGAM, NCF4, CSTA, TMED7, SDF2L1, TNFRSF1B, BLK, CST7, PRKCH, CXCL3, EED, PDXK, IL6, NRP2, G2E3, FAS, IL17RA, TBL1X, TM6SF1, TNFAIP3, DNMT1, PRC1, SMCR8, PRMT2IP, CX3CR1, DNAJC5B, APOBEC3A, EZR, EDEM1, CD84, STK10, TENT5C, FGD3, SEMA4D, TRIM59, CHST15, EVI2A, HECA, CYB5R4, UBE2F, H6PD, BAZ1A, ARHGAP22, KIAA0930, SP110, SLC31A1, DPH3, RDX, HDIP1, FNBP1, ARHGAP45, PTPRJ, RCSD1, CCNB1, STK17A, ISG20L2, CDA, SLAMF1, GLIPR2, KLF6, NUB1, DDX21, KMT2C, GPATCH4, ZNF746, RNF125, BPTF, MAN2A1, MIS18A, NLRC3, DUSP4, GZMH, MIS18BP1, DNAJB1, ARL4C, MMP19, ZC3H7A, ABHD2, LCK, UBE2T, TXNDC15, BHLHE41, SLC3A2, RBM22, MAP4K1, SERPINB7, STAT4, ERI1, ST6GALNAC4, MOB3A, IKZF2, HERC5, PPHLN1, IL2RA, RPIA, GPR84, RUNX3, PNO1, SPOCD1, GNB4, LSP1, ADCY7, ADGRE3, ICOSLG, RRP1B, GZMK, PDIA4, SGO2, TREM2, HSPA13, NECTIN2, RARA, CKLF, PROK2, TOP2A, WNT5A, EFHD2, NUSAP1, GNPTAB, EIF4E3, SAMHD1, MZB1, NRBF2, YWHAB, KDM4B, CPM, BIRC3, SLC43A3, CYRIB, RFLNB, FYB1, EAF1, SLC25A16, RC3H1, CSK, TBX21, EBI3, TGS1, TCIRG1, ACP5, DCAF13, CLEC4A, CFLAR, DDX39A, CEP128, CCNY, BATF, BUB3, GLCCI1, SLAMF7, CELF2, BCL6, GBP1, TGFBI, KLHL14, EHD4, CCL13, MYDGF, RASA2, IL18RAP, ANKRD28, CARD19, NAA50, PTPN1, IL10RA, SLC6A6, NFE2, CREG1, CYBB, TMEM138, NPL, RNASE6, PHF19, THEMIS2, ABTB2, FCER1A, PLBD1, PTPRE, PPT1, CD209, IFI44, NFXL1, HK3, IL17F, LAPTM5, TIGAR, EGLN1, SLC2A6, PLA2G7, GPRC5D, EAF2, JAML, UBN1, MSRB1, DKC1, WDR4, PTPRO, TMEM156, KLHL6, RELT, XPO6, FCGR2B, ITGAL, CDC50A, PLD3, MTFR2, MXD1, RASGRP4, BLVRA, TGFB1, CDCA5, COMMD2, RAC2, RIN3, CD3D, DDX17, POLR1B, EFTUD2, CD96, CD48, RASGRP1, IL9, CPNE5, RAB10, C9orf72, INIP, CCNB2, ASXL1, TOR3A, DAPP1, TFPI2, GRB2, BACH2, CD300A, FBXO33, TSEN34, FGL2, STAP1, HLX, RUNX2, SLC15A4, DUSP5, PIAS1, SPRED1, ICAM3, FCGR2A, CXCL8, LEF1, KLRD1, RYBP, MAP3K4, ATP6V1A, ATL3, CISH, HVCN1, CXCR6, PPIF, KLF12, IGSF6, CMPK2, IRF5, RAB9A, GMFB, ANP32A, DPEP2, TIMP2, ITGB8, IL6R, FSD1L, SLC11A1, CCT2, STK40, FNIP1, TMEM209, GRSF1, PTAFR, MX1, OSTM1, ELL2, FPR1, POGLUT1, SLC44A1, OAS1, ADAP2, PPP4R3A, EIF2S3, TPRG1, ITGA4, FLI1, EME1, TRIM38, ZC3H15, AP1S2, CERT1, CUL1, ABTB1, CASP1, SRC, STIP1, KPNB1, SKAP2, TCF3, IL3RA, HCLS1, SLC7A11, ICAM2, NUP153, SGK3, MS4A1, DOCK8, NUP58, CD27, SPOPL, AIFM2, RNASE2, CANX, IL1A, MOB1A, IFI35, STAMBPL1, TM2D2, SLC45A4, OSBPL11, RESF1, AKAP13, WAS, PPBP, CSGALNACT2, PRDM1, SERPINB2, DNAJB14, NLRP7, XPO5, WNT10A, SLC36A4, HNRNPLL, HMG20B, BMAL2, EIF5B, ATM, XAF1, PCED1B, ZBTB1, HMGB2, DEPDC1, EMILIN2, FOXN2, BUD23, TRPV2, LAT2, ADGRE2, TNFRSF17, CD44, CD79A, NUP214, SNX11, IFI44L, MGAT2, TMEM71, SASH3, RBMS1, CD37, NIBAN1, H2AX, NCOA3, POU2AF1, NSMAF, MX2, TMED9, TAOK1, FCRLA, GSPT1, PTPRCAP, TRIM25, S1PR4, RBM39, NGLY1, MEX3C, CHORDC1, SLC25A40, RELB, MTHFD2, DERL3, NXPE3, ARL8B, IRAK2, QPCT, RALB, HELLS, NUDT21, CD5, ARRDC4, CCL24, EIF2AK3, SP140L, THRAP3, GNS, PID1, OXNAD1, EDEM2, NMT1, DYRK2, SH2D2A, TLR4, PARVG, FCMR, MB21D2, RFTN1, R3HDM4, UCP2, FKBP11, CDK6, TSEN15, CASP8, ALG2, ALPK1, GLIS3, CCDC88B, IL24, MS4A7, FRAT2, DUSP6, HNRNPD, CCNA2, RAB37, DUSP2, ADAM19, ERO1A, EGLN3, PRPF38B, STK4, FBH1, MAFB, PLEK, CREB5, SAMD9, TNFRSF9, CEP152, CLEC2B, PGK1, NCEH1, LZTFL1, FGFBP2, LACTB, DIP2A, BLNK, PYHIN1, MYLIP, HCK, ASF1B, IER5, ANP32E, GGTA1, NKG7, SMNDC1, TRAF1, PLEKHA2, SELPLG, ELF4, PICALM, SEC62, ACAP1, HDGFL3, GRINA, ZC3HAV1, USP1, ZNF207, UPP1, NADK, TNIP3, NOP58, SPRED2, TFRC, KLRG1, CCL8, HAUS1, RAPGEF1, IL19, HAUS6, CLEC2D, KCNJ2, SLA, SELL, SHKBP1, KYNU, KLHL28, IL1B, RILPL2, P2RX5, BATF3, FSCN1, CD6, CENPW, CXCL10, TAGAP, CDV3, TGOLN2, RASGRP3, CAPG, PASK, PHACTR1, ISG20, ZAP70, ZNF217, RSAD2, SRRM2, WASHC4, APOBEC3B, TNFRSF18, BID, PARP9, SYNE2, UNC93B1, TRIM69, PPM1F, GSN, CERS6, PLD1, MCM7, USP16, DNAJC1, CCND2, PNPLA8, CBR3, FBXO5, LDLRAP1, SART3, ELF1, RPN1, IL13RA1, LCP1, DPYD, CSNK1G1, TYMP, IGF2R, RIT1, BIN2, RICTOR, NR3C1, CKAP4, RHOH, ZNF600, NAGK, MNDA, DEDD2, C1QBP, ITGB2, NIFK, RPS27L, ATP6V1C1, KRT23, CMC1, MED30, TRADD, CTSD, MELK, CDK5RAP2, DHX33, MANSC1, CORO1C, SERBP1, FCRL1, IL2RG, CTSS, SYK, KDM2B, PTX3, ITPRIPL2, PVRIG, BCL11A, RASAL2, PGD, CD79B, PLAUR, IRAG2, RNF149, GZMM, CYTH4, SERPINB9, ILF2, TGFA, NRIP3, FLVCR2, CD86, P2RY8, UBE2G1, UBXN4, MBP, HMMR, ZNF394, RIOK1, PRAM1, ERICH1, DERL1, EXOSC3, CLEC4E, CCDC167, ASPM, LAG3, PTPRC, IL15, CSF1R, CLN8, CRTAM, WHAMM, UBE2Z, KCTD20, FPR2, STK38, SNX15, TLR8, MFNG, ARPC5, PRRC2C, VASP, RAB8B, RFX7, CD1E, SMAP2, HBEGF, SYTL3, ARL6IP6, CLIC3, NFKB1, GTPBP4, STAG2, VPS37C, ZWINT, CXCR4, CALHM6, YY1, LY9, STK26, CDKN1A, PAICS, DGKA, ZDHHC18, SAMSN1, GPR15, PLEKHB2, RGS18, ABL2, FAM53C, NBN, LYST, MIF4GD, SLC7A5, CCL1, NUS1, IKBIP, GNLY, POU2F2, CYLD, BOD1L1, WIPF1, PRKCQ, CPPED1, KBTBD2, NIBAN3, PITPNA, CENPK, GIMAP5, CCL19, LRRN3, TNFAIP6, AMPD2, DEF6, GCA, OSBPL10, C4orf46, MMP1, GIMAP6, MTHFD1L, CLIC2, NRP1, SLC27A3, ADPGK, RALA, SLC7A1, SAMD3, CBLB, PIK3CD, PA2G4, CD1D, SMC4, TMIGD2, MITD1, FCN1, FCRL2, PHC2, ETV6, CHST12, ADAM12, NUMB, BCL11B, ADAM8, IL36G, MS4A6A, CD38, MCMBP, PI3, GPR171, ARHGAP30, FMNL1, TSEN54, FEN1, G6PD, IL23A, ZNF467, PILRA, GMFG, MKI67, TPX2, CD164, TRERF1, RNF213, SIAH2, ABCC1, MBOAT7, MED23, PSMD11, GPR18, HS3ST3B1, CXorf38, AP2S1, KIF2A, CD160, POLE3, ANXA2R, IRF8, NRROS, IL4R, CTSL, METTL21A, RNF19B, CD7, SLC49A4, MCOLN2, CHST2, KCTD12, RFC4, IL16, BLOC1S2, CASP2, AGO2, MSC, CEP170, TLE3, KDM6B, MPPE1, COLGALT1, APBB1IP, RBM17, ZNFX1, ATG7, CAMP, RNF141, IDO1, ARHGAP26, PARP8, AGPS, SSR3, TMEM33, RPA3, CDC42SE1, MAN1A1, STXBP2, NEURL3, CBX3, CYTH1, TXNDC11, USF3, NLRC5, GPR68, CD3G, CDKN2D, SMC2, UHMK1, CHAC2, IVNS1ABP, HSPA6, AKT1S1, MTDH, COP1, CCAR1, C17orf58, FGR, IL2RB, ABI1, STAB1, ARHGAP15, SUN2, TLR1, NCF2, CD244, PTPN6, MARCHF7, NAGPA, PTPN22, SRSF2, RNF13, AMPD1, PRF1, MMP25, SNRPA1, WDFY1, ACTR2, CEP19, AKIRIN1, ANKRD13A, GLT1D1, RIF1, BHLHE40, AURKA, TMEM64, CAP1, CFP, ALOX15, CTSZ, CPSF2, KBTBD8, SMCHD1, NAA25, ARHGAP18, CYRIA, DCSTAMP, USP3, NIN, HSP90B1, KIR3DL1, CLC, MBNL1, DTL, CD1C, LY96, DYNC1H1, ACER3, LCP2, FIGNL1, GIMAP2, H2AZ1, ARAP1, TRAT1, FMNL2, MMP9, KRAS, GLIPR1, CYTIP, CD19, BACH1, SLC31A2, CSF3R, SAMD9L, IL27RA, TPP1, RGS19, DENND2D, SLC15A3, KLRF1, AKNA, SKA2, VSIR, CD80, PRDM2, GNG2, TNFAIP2, SLC26A11, SUSD1, CTBS, TFEC, SLFN5, TNIP1, PREX1, CCDC88A, PRPF40A, LPXN, CXCL9, MCM10, C1D, TANK, PTPN4, CD247, SNAP23, MMP14, SSH2, ENTPD1, PPP1R2, CHST7, RAB24, NIP7, TDP1, RNF166, PIK3IP1, CTLA4, MBD6, N4BP2L1, PNOC, FFAR2, CCL17, ARMH1, YPEL1, CAB39, OSBPL8, MFSD1, FERMT3, CSF2, SH3BP5, NAMPT, ITGB7, S100A9, FCRL5, CD52, CNOT6L, FUS, SCAF11, ADGRG5, CLEC7A, CTSB, BANP, CXCL5, GTPBP3, GM2A, GIMAP4, MEGF9, SRSF1, PPM1M, HIPK1, FANCD2, ATP2B1, LTB4R
